Paper: PMC5965286
Gene lists read by software from the paper's tables and supplementary files (Rummagene). Names were converted to human gene symbols, whatever the organism studied; row order is not kept.

Column: v1.xml-Table_1-Unnamed_0; v1.xml-Table_2-Gene
Genes (13): HLA-DQB1 HLA-DRB1 MBL2 TLR9 VDR TNF IFNGR1 CCL2 TLR4 TLR2 IL10 IFNG HLA-A

Column: v1.xml-Table_3-Gene
Genes (11): TLR4 VDR CCL2 IFNG MBL2 TNF HLA-A HLA-DRB1 TLR2 HLA-DQB1 IFNGR1
